Paper: PMC8171367
Source: Rummagene, which extracts columns of genes from supplementary tables. Genes are given as human symbols even where the study used another organism, and not in the table's order.

Column: 10462_2021_Article_10026.nxml--Function
Caption: is used at 5% significance level and the P-values obtained are presented in Table **8**  The P-values of the Wilcoxon ranksum test over all runsF1F2F3F4F5F6F7F8F9F10F11F12F13F14F15F16F17F18F19
Genes (11): ATP5PF F10 F11 F12 F2 F3 F5 F7 F8 F9 MAMLD1
